Source: Rummagene, which extracts columns of genes from supplementary tables. Genes are given as human symbols even where the study used another organism, and not in the table's order.

Genes (14): BBS9, C12orf57, C2, C3, C4A, C5, C6, C7, C9, NUCLEOLIN, PLAC8, POLR3H, SUPT20H, TBL1XR1
Column: 41598_2023_Article_37350.pdf-0-Survival_rates_at

Paper: PMC10322947
